Gene lists read by software from the paper's tables and supplementary files (Rummagene). Names were converted to human gene symbols, whatever the organism studied; row order is not kept.

Genes (10): CCN5 CCND3 CDH23 EN1 FZD9 HDAC1 HOXA7 HOXD4 LRP6 MYCL
Column: v1.xml-Table_1-Gene

Paper: PMC2782448
